Paper: PMC8723839
Gene lists read by software from the paper's tables and supplementary files (Rummagene). Names were converted to human gene symbols, whatever the organism studied; row order is not kept.

Column: IJD2021-3060375.nxml--Protein; IJD2021-3060375.nxml--Dependent
Caption: proteins. The regression revealed that only GLUT1 (p < 0.047) showed a positive association (**Table 2**)  Univariate Poisson regression analysis (unadjusted RR) between p53, GLUT1, Bax, Bcl-2, IAP-2, and BNIP3 with HIF-1α and multiple analysis (adjusted RR) between GLUT1, Bcl-2, IAP-2, and BNIP3HIF-1αGLUT1BaxBcl-2IAP-2BNIP3
Genes (5): BIRC2, BNIP3, SLC2A1, SETD2, BCL2
